Paper: PMC10850426
Source: Rummagene, which extracts columns of genes from supplementary tables. Genes are given as human symbols even where the study used another organism, and not in the table's order.

Column: mmc1.xlsx-Dataset_1-SYMBOL; mmc1.xlsx-Dataset_2-SYMBOL
Genes (301): APOE, F5, GRN, IL7, CRTAP, IGFBP5, PLAU, ITIH1, GUCA2B, CFHR5, EGFR, ISG15, COLEC11, APOC3, C14orf93, FGL1, F12, IL6, TF, ACE, VASH2, IGF1, IL4R, LRG1, HYAL1, FAM3B, APOF, IL15, LEPR, F7, ITIH4, SPP1, F10, CD44, IL17D, HABP2, TFRC, GH1, APOC1, AGT, CXCL10, ANGPTL1, RARRES2, TNFSF15, A1BG, GPLD1, GPI, LECT2, IGFBP1, APOM, TSLP, MASP1, GLT1D1, HP, TNFSF11, AFP, PPIA, MASP2, BLTP2, APOA5, ERAP2, LYZ, LBP, TSHB, GSN, HBEGF, TWSG1, VCAN, FAS, IGF2, PROK1, CPB2, KNG1, F9, FGF19, LEP, CXCL9, PLG, RBP4, ERBB3, BMP4, FETUB, IL10, PON3, VASN, CCL4, IFNA1, SHBG, CFHR4, PDGFC, XYLT2, IFNG, SPOCK1, HPX, CXCL5, C3, TGFB2, ITIH3, HGF, LY6G5C, APOB, AFM, UCN, CRP, GPX7, SCG5, BCHE, IL24, ANGPT1, PON2, SERPINA6, SERPINA4, ADM2, SERPIND1, CFHR3, ORM1, FCN2, FGG, CCL20, CFB, CCL25, HRG, VEGFC, ATRN, P4HB, CTSD, SERPINA10, MET, CFHR2, GLTPD2, TGFBI, SERPINE1, GAL, INHBC, SERPINA1, THPO, SPARC, APOC2, FAP, LGALS9, SAA1, LIPC, CFP, RNASE4, ADAM9, HAMP, SLPI, ENTPD6, CFHR1, SERPINC1, PTN, CKLF, PDGFB, SPON2, F13A1, CXCL8, CFH, ANGPTL8, IFNAR2, NUCB2, PLOD3, COPA, ALB, LPA, FCN3, VTN, MMP9, ANGPT2, SPINK7, IL1RN, SST, FGB, GHR, C4A, TIMP1, CRELD2, CCL5, PROC, GC, F13B, APOA2, TGFA, SAA2, C4BPA, ANGPTL3, MDK, GPX3, TTR, CLEC3B, C8G, ANGPTL4, INHBE, BTC, EPO, CP, IGFBP7, CPN2, LGALS3, PDGFA, SPP2, SERPING1, TNFRSF6B, JAM3, F11, PGF, PPIB, C6, GAS6, IGFALS, C4B, RNPEP, NPC2, TNFSF14, SERPINA5, APOA1, ARB2A, APCS, F2, ART4, C5, CCL16, ITIH2, AHSG, REN, CHI3L1, IL18, SERPINA11, IAPP, SDC1, SCPEP1, CCDC3, SAA4, SPRING1, C1QTNF3, CXCL11, TGFB1, APOH, VWF, C2orf69, HLA-G, CCL15, PTEN, CSF3, IL21, CPQ, FN1, F3, CUTA, PON1, APOA4, PDGFD, EFNA1, AIMP1, SERPINF2, HGFAC, IGFBP3, PDGFRL, APOC4, IGFBP2, AZGP1, C8B, KLKB1, XCL1, ANXA2, IL27, IL11, SELENOP, LPL, AMBP, ANG, UQCC6, LEAP2, FSTL1, MGP, C2, C8A, OIT3, EDIL3, PAPLN, ELANE, CD5L, FGA, PGLYRP2, HPR, MBL2, TOR2A, RNASE3, C4BPB, C9, PLAT, CPN1, SSC4D, ORM2, IFNA2, BGLAP, SERPINA7, ESM1, IL32, PLA2G12B, FGF21, PROZ

Column: mmc1.xlsx-Dataset_3-SYMBOL
Genes (525): MAK16, LAMA4, CD53, CLXN, SLC11A1, TAGLN, RASL12, PPAT, ARRB1, PLSCR4, PLAAT4, CSTF2, GCH1, GCSH, TNS1, C1RL, RAB42, UCHL1, KCNK2, YRDC, GATA6, YPEL4, PLBD1, MPP4, C1QTNF7, VKORC1, TMEM51, SLC40A1, APBB1IP, CPNE8, RSL1D1, CEBPA, DOCK4, ITGB5, MBOAT1, SRPX, PCSK5, PRRX2, TAPBPL, VWF, SHC2, IL36R, PRRX1, IGFBP4, ZHX1, FOSB, KLF16, APOL1, XPNPEP2, OMD, GXYLT2, G6PC3, SKAP2, HAVCR2, APCDD1, MDK, EMCN, MGST1, ST14, TENM3, MANSC1, ETV4, FN1, KMO, PIM1, IGFBP6, CERCAM, NOL7, NOLC1, KLF9, CPD, ANKRD35, PAMR1, ICAM1, IER3, IL34, TMEM119, PROCR, CC2D2A, POLR3G, IL10RA, BLOC1S2, C1QC, CYCS, DCTPP1, SUPT3H, MS4A7, GRPEL1, TIMM22, HOXA5, SASH1, PLCL2, SRGN, PCDHGB3, COL5A3, NMNAT2, GGCT, LGALS3, OXNAD1, BZW2, IFIH1, KCNMB1, COLEC12, ASPA, TFAP4, HSD3B7, TRIM22, NDRG1, DUSP6, ZNF385D, TRAM2, CCDC102B, RAP2B, ZNF385A, OLFML2B, POP1, OPCML, WDR64, ARRB2, SLC39A8, COL4A1, FSCN1, DPH2, PGM1, PPM1G, AVEN, ISLR, AKR1C3, PLEKHA4, HOXB6, CLDN11, RNF112, NRBF2, NOVA1, IFI27, FAP, PRNP, TIMM21, PENK, ARSI, SLC25A13, SERPING1, EI24, CD14, NAMPT, CYRIA, MMD, SVIL, MMP16, TRAP1, IL17RE, SOD2, NRN1, ME2, COQ9, ADAMTS5, ZFP36, CCDC80, FKBP5, OLFML3, CST3, CDKN2B, NSUN6, SMOX, PPL, HSD11B1, MME, COL21A1, CRISPLD2, JUN, LRRK2, INO80C, ITGA8, ZFP36L2, CPM, GABBR1, ZMYND19, GABRE, HTR2A, POLR2D, EGR3, ZDHHC1, BTBD8, TIPE3, FGF10, ITGA7, YWHAG, CA12, NTN4, GFPT2, SPP1, PTGIS, PRG4, PPARG, B3GNT2, WNT2, CTHRC1, CD109, NID1, SOS1, NPR3, ADAMTS7, SCG5, TCF7L1, STEAP2, PDE7B, ADD3, NUAK1, MYH15, HLA-DPA1, NFKBIL1, ABCA10, NID2, LSM12, GASK1B, SCN7A, EVI2A, TNMD, GGT5, PPM1M, ZSCAN23, ANGPTL1, THBS2, PTX3, SESN3, CHST2, MILR1, JAKMIP2, IDS, PRKD3, DNAH1, EBF2, CPNE2, KCNJ15, SLC17A5, AHNAK2, FAT4, CRTAP, FJX1, EGR2, TUFM, KCTD16, REV3L, MEDAG, VDAC2, SMPDL3A, CYP1B1, CD163, ARHGAP6, KCNMA1, BMPER, CNTN1, HTRA1, FRRS1, ZNF485, CORO2B, TCEA3, THBD, SPOCD1, P4HA3, C5orf46, ABI3BP, FIBIN, MDH2, CAPN2, LDOC1, KLHL4, PMP22, PRPH2, CLEC4A, CYP19A1, LARS1, NFKBIA, SECTM1, PTGFR, P2RX7, TGFBR3, CD4, FAM174B, DHODH, HMCN1, COL6A3, TM4SF18, IL13RA1, CTF1, STX12, MALSU1, PDLIM5, TIMP1, CD74, ACADVL, PER2, AREG, AK4, MAP1LC3C, FHOD1, FAM20A, SNX29, KDM1A, APOD, AOX1, C3AR1, HRH1, TXNL4A, ACE, ZNF175, PDGFRA, DTNA, NCF2, TGFBR2, HBEGF, MFAP2, CSF1, GALNT15, LOXL1, MT1A, SLC1A1, VCF2, SLAMF8, C1QTNF1, SLC38A5, LIPG, TRNP1, COL5A2, SNX25, PCDHB16, TGFB3, OSMR, SLCO3A1, CBLB, HTR2B, SMIM3, GDF15, RPL22L1, ABCA6, MYLIP, LRRC32, GAB2, FMO2, OGFOD1, TNXB, TAGLN3, FMNL3, FAXDC2, CCN5, ST6GAL2, IVNS1ABP, AK5, CLEC2B, SIAE, WIPI1, RARRES1, ZCCHC24, ABCC9, LAPTM5, PFDN6, EDNRA, PCBP3, ADRA2A, CHI3L1, PCDHB10, STOM, ARRDC4, KCND2, SEC16B, FXYD5, PLEK, ADAMTS15, LYPLA1, MAFB, ARG2, ITIH5, DOK1, AK2, BCCIP, SERPINE1, CD40, SLC6A15, WSB1, SLAMF7, IL1R1, ACSL1, ITGA10, SH3PXD2B, LRRC8B, CMKLR1, PTP4A1, CAMK1D, ARHGAP20, OXA1L, PM20D2, RNASE6, HOXA4, EBF1, MSR1, SCARA3, XPOT, HIC1, PMVK, RASGEF1B, BTK, MLKL, HLA-E, HOXC8, RNF152, VIT, BAK1, TMEM208, EPAS1, TLR3, PHB2, SRPX2, IL18, FXYD1, AGTR1, NUP85, EPHX1, HPGDS, APEX1, ADAP2, MRPL15, SCG2, KDELR3, FSTL3, CCDC43, CDC42EP5, FRMD5, ACTA2, ABCA1, PCDHB6, MAN1C1, ARHGAP22, CTSL, TLCD1, SNED1, PSMD13, MS4A4A, NTM, FBLN1, TSPAN14, CARD6, AMOT, HAS2, ENPP2, DNAJC10, AHCY, HOXC5, CD84, SH3D19, SERPINF1, HOXA1, IL6ST, IFRD2, TMEM45A, CCL2, KBTBD8, FUCA1, ABCA8, LMAN1, S100A9, ITGBL1, XAGE3, COL3A1, ANGPTL2, GLDN, CPVL, FERMT3, BMI1, EN1, ECM2, SSPN, BST2, SPRY1, MAOB, ABCA9, FGF7, SH3PXD2A, CEP170, LRRN4CL, C2, EPB41L3, SH2B3, DCLK1, PHC1, SEC61B, ABLIM3, PTGS2, BCL3, YME1L1, GTF2E1, STON1-GTF2A1L, GDNF, LYZ, SLC9A9, ACP5, AKAP19, ADCY3, GPC4, ANKRD29, CDC50B, TAF13, PCDH18, TIMP4, MMP3, PCDHGB2, TBC1D8, ANG, CHRDL1, SURF6, PDE4DIP, HSPA9, POLR3D, MRPL52, CYP27A1, BET1, CFB, XG, SVEP1, CXCL6, CD37, PILRA, SNRPF, GPM6B, PTPRG, C1R

Column: mmc2.docx-0-Primer
Genes (17): IL10, POU5F1, NANOG, CDK4, IL6, TP53, AFP, THY1, CDK6, CD24, PROM1, EPCAM, SNAI1, E2F3, VEGFA, IL2, CD44
